Paper: PMC12163412
Source: Rummagene, which extracts columns of genes from supplementary tables. Genes are given as human symbols even where the study used another organism, and not in the table's order.

Column: main.nxml-Table_1-TLR; main.nxml-Table_2-TLR
Genes (5): TLR6, TLR5, TLR1, TLR2, TLR4
